Paper: PMC8901305
Source: Rummagene, which extracts columns of genes from supplementary tables. Genes are given as human symbols even where the study used another organism, and not in the table's order.

Column: CIN2022-6975347.nxml--Feature
Caption: variables were used as the detection image set. The collected functions are shown in **Table 2**  Geometric features of standard human facesF1F2F3F4F5F6F7
Genes (5): ATP5PF, F2, F3, F5, F7
